Gene lists read by software from the paper's tables and supplementary files (Rummagene). Names were converted to human gene symbols, whatever the organism studied; row order is not kept.

Genes (9): EFEMP2, GAPDH, HPRT1, LOXL1, ELN, FBLN5, FBN1, MFAP2, LTBP2
Column: iovs-66-12-61_s001.pdf-0-Gene_symbol

Paper: PMC12476155
